Paper: PMC13450658
Source: Rummagene, which extracts columns of genes from supplementary tables. Genes are given as human symbols even where the study used another organism, and not in the table's order.

Column: v1.xml-Table_2-RNA-Modifying_Enzyme
Genes (11): ADAR ALKBH8 METTL1 METTL2A METTL3 METTL6 METTL8 NAT10 NSUN2 PUS7 TRMT10C
